Paper: PMC9948032
Source: Rummagene, which extracts columns of genes from supplementary tables. Genes are given as human symbols even where the study used another organism, and not in the table's order.

Column: Table1.XLS-S4-Table-S4_The_Protein-protein_interaction_network_PPI_data_from_STRING_database; Table1.XLS-S4-Unnamed_1
Caption: Click here for additional data file
Genes (6): CTSG HNRNPC IGF2BP2 MAPT PTX3 SEMA3G
